Source: Rummagene, which extracts columns of genes from supplementary tables. Genes are given as human symbols even where the study used another organism, and not in the table's order.

Genes (56): CFAP221, FRMD7, RXRA, BCLAF1, ZNF750, ARID2, MITF, PTPRD, CD274, ALDH1B1, PIK3CA, BRAF, JAK2, MYOCD, NF1, HRAS, CDKN2A, NCOR1, CCND1, CDK4, MXRA5, MDM2, ARID1B, NRAS, NOTCH2, ACO1, OR52N1, EGFL6, FDXACB1, PDE4D, EP300, LCTL, PPP6C, OR4A16, KRAS, SLC12A8, TP53, KIT, WASF3, PDGFRA, SLC44A4, ANK3, KDR, CTNNB1, TERT, WHR1, ADGRF5, ZNF217, RBFOX1, NIM1K, XIRP2, ALPK2, SNX31, RAC1, CCDC148, PTEN
Column: 43856_2025_1341_MOESM6_ESM.xlsx-Sup_Table_S5-Supplementary_Table_S5_Melanoma_Driver_Genes

Paper: PMC12873119
